Source: Rummagene, which extracts columns of genes from supplementary tables. Genes are given as human symbols even where the study used another organism, and not in the table's order.

Genes (10): ACTB, CCT4, CFL1, CLTC, CTNNB1, GNA13, NCKAP1, RDX, YWHAG, YWHAQ
Column: 12967_2021_3053_MOESM7_ESM.xlsx-S1-Table_S1_Tumor-derived_exosomes_associated_genes
Caption: 10 TEXscore negative associated miRNAs were identified according to the correlation analysis (Additional file **7**)  Additional file 7: Table S1. Tumor-derived exosomes associated genes. Table S2. The top 10 miRNAs inversely correlated with TEXscore. Table S3. Multi-variate Cox regression results of TEXscore in TCGA-LUSC, TCGA-STAD, and TCGA-BLCA cohort. Table S4. Statistical results of Fig. 5B–E. Table S5. Statistical results of Figure S5. Table S6. Statistical results of Figure S6

Genes (9): CD63, CD81, CD9, FLOT1, HSPA1A, ITGA1, ITGB1, PDCD6IP, TSG101
Column: 12967_2021_3053_MOESM7_ESM.xlsx-S1-Unnamed_1

Genes (11): CTTN, EGFR, EIF3C, PIKFYVE, PKM, RAB27A, RAB27B, STAT3, STK11, SYT7, UNC13D
Column: 12967_2021_3053_MOESM7_ESM.xlsx-S1-Unnamed_2

Paper: PMC8424990
